Paper: PMC7168633
Source: Rummagene, which extracts columns of genes from supplementary tables. Genes are given as human symbols even where the study used another organism, and not in the table's order.

Column: pathogens-09-00042.nxml--Pathway
Genes (9): SUN1 PARP16 NOL8 SMPD4 DAXX GRAMD1A NSUN2 NUP35 KDSR
